Paper: PMC6407227
Source: Rummagene, which extracts columns of genes from supplementary tables. Genes are given as human symbols even where the study used another organism, and not in the table's order.

Column: 13148_2019_628_MOESM1_ESM.docx-0-; 13148_2019_628_MOESM4_ESM.docx-0-Gene_symbol
Caption: DNA methylation status of each gene. A primer set is shown in Additional file **1**  Table S1. Pyrosequencing methylation assay Primers. (DOCX 13 kb)
Genes (5): COL23A1 EPHA6 IKZF1 MPPED2 RSPO3
